Gene lists read by software from the paper's tables and supplementary files (Rummagene). Names were converted to human gene symbols, whatever the organism studied; row order is not kept.

Genes (46): CACNB4, ID2, SYNE3, NXN, BMPR1B, ARHGEF3, TDRD9, ATP10A, DCP1A, TRIM29, SLC26A8, CD74, MYO1C, GRK2, SLC16A14, PNKD, ABTB3, DRC10, ENPP6, SLC66A2, ZCCHC24, FXYD5, NIBAN2, AIMP1, PRRX2, GSDMD, MYLIP, MATN1, OXGR1, HOXA13, COPZ2, SYT14, KIF26B, CANX, GTF3C5, EIPR1, DGKZ, RNASET2, TM2D3, SLC39A11, HOXA3, AQP1, TBX1, FOXP4, NR4A2, DDX1
Column: 13148_2021_1110_MOESM4_ESM.xlsx-50tDMRs_for_classification-Unnamed_11
Caption: cells, can be used as a surrogate measurement for primary tissues for disease prediction [12–1**4**]  Additional file 4. Table S7. Tissue-derived differentially methylated regions (tDMRs) used for cfDNA classification

Genes (218): EML1, SLC9D1, ACTRT2, OLFM1, EIF4EBP1, CIMIP1, DNLZ, SLC9A3, ATP9B, CIMIP5, WIPI2, MYCN, DYNC2I1, EVI5, HOXB8, CDR2, TMEM174, FAM163A, PCDHGB7, CIT, TLE4, RHOJ, UBE2I, SFMBT2, CD40, TBX20, ZDHHC11, MAFB, CYP26C1, TMEM163, HOXC9, STK25, TLN2, RUVBL1, MOB3A, ADGRA2, SALL3, KIRREL3, MRPL36, KIF26B, KCNF1, GRIK4, MGMT, NFATC1, EBF1, EN1, PTPRN2, PPP2R2D, CUX2, NAXD, SPON2, MACROD2, TMPRSS3, GJB6, PDLIM3, RBFOX1, ENPP6, DNAJC15, AKAP12, MCF2L, WDR86, NBEA, MSX2, GATA4, HOXB9, PDYN, CACNA1H, ADAMTS6, ZNF703, FOXD1, OXGR1, PFKP, C1orf21, NPEPL1, BUB3, CDX2, KCNAB1, TERT, TFAP2A, SLCO4A1, IRS2, JPH1, NFIB, PITX2, TENM2, HTR5A, LANCL2, HOXB7, BMS1, URB1, PARP8, TCERG1L, MCPH1, FLI1, DLGAP2, RBM19, CPEB2, HOXC5, HAPLN1, MLNR, HOXC6, ZBTB18, AIPL1, GATA2, FBXO31, ISL1, EBF3, ALK, AKTIP, PAX1, NALF1, SFSWAP, RNF180, TAFA5, IFT43, NTSR1, HOXD3, NACC2, BTF3, SORCS3, ZFPM1, SHC3, GRIK3, ZNF608, LMO1, PIWIL1, LRRTM4, HOXA7, MED13L, PDGFRA, SALL1, DEFB136, MEIOC, RBM20, KLHL29, KNDC1, OPCML, MKI67, ERICH1, CSMD1, HOXD8, TRIM27, MYT1L, CDH4, ZNF503, ITPRIPL2, ZNF507, HOXD9, ADARB2, TBX5, NKX2-3, BLK, VPS53, ACSF3, ZFHX3, EIPR1, IRX4, WSCD1, GLRX3, DYRK1A, COL23A1, MECOM, OR2V2, C17orf107, PCDH8, ZNRF4, TWIST2, NKX6-2, FAM193A, URI1, DNAJB6, UNCX, HEYL, IRX1, NKX2-5, GGTLC1, TMEM132C, ADCY9, HIBADH, LNX1, IRX2, CCND1, HDAC4, ENTREP2, KCNK1, HOXA6, CADM1, ZBTB49, WWOX, CFAP77, RPS6KA2, MGAT4C, CYTL1, DARS1, CCNYL1, TTLL8, SPRY2, MYOM2, MSX1, WNK4, HHIPL1, FBRSL1, FZD10, MYO10, TSTD1, NPHP4, SEMA3C, AGAP1, CPZ, AKAP7, KIF26A, FBXO8, NR2F1, NKD2, DAGLA, UMODL1, CACNG4, VRK1
Column: 13148_2021_1110_MOESM2_ESM.xlsx-Supplemental_Table_3-Unnamed_10
Caption: performed to identify epigenetic differences between the two groups. A total of 51,468 DMRs (**2**)  Additional file 2. Table S3. Identified differentially methylated regions in tissue

Genes (1770): OR2H1, IER5, MAF, ITPK1, SNX9, PALM, NUP210, TMEM184B, KANSL3, SOX9, C15orf40, COCH, TCEA3, ALS2, ZNF774, ZNF217, PTPRE, TRIL, RAD23A, FZD10, TXNRD2, ERGIC1, SLC37A1, ADCK5, NKX3-1, CHRAC1, NLRP14, GPR26, EPOP, EDN3, PEBP4, UGP2, KCNE4, PARN, PIP5KL1, STOX2, ZBTB46, LARGE1, SFMBT2, ERICH1, RELL1, MCM5, COL4A1, BACE1, E2F4, DENND6B, CAPNS1, CACNA1H, FBLN7, FEM1C, IFT80, KHDC1, IFT88, ADCK2, KCNA3, STX6, CFAP77, TECTA, FLYWCH1, PFKP, ESR2, GALNT6, MED10, RNF11, NTNG2, PITPNC1, DNAH17, CUX1, CIMIP2C, IL1R2, INF2, HECTD4, NFU1, CSMD2, TLE1, ARHGAP18, AGTPBP1, FCSK, SORL1, PSD2, TMA7, LYN, GALR1, BAIAP2, EPHB4, CKM, TAGAP, ACTBL2, DIP2C, TRIM17, PXDN, TRAPPC10, FKBP4, ZFP82, MAX, FOXI3, BMP7, TCF7L2, EDN2, VPS13C, GABRB3, CLIC4, DDX18, GPR35, CUX2, FPGT, EPB41L3, NRN1, TM4SF20, SLC9C2, SDHAF1, NEK9, PSTPIP1, PTPRF, RHOJ, HEY1, TTL, SOX10, RASGRP3, FGFR2, ZNF880, MEX3C, CENPP, SLC13A3, EXOC3L4, LHFPL2, SEL1L, PRR12, RAPGEF1, CAAP1, KMT5A, SLC35C1, PTCHD3, RXFP3, GREM2, PPP2CA, RAP2B, IRS2, BIN1, AP2A1, TJP1, AGBL1, ADAMTSL4, TAS1R2, SF3A3, CPXM2, POT1, C10orf71, CNTLN, TRDMT1, PELI1, B4GALNT2, PRRT3, SPINT1, PADI6, SOX4, TBX1, PITRM1, C9orf43, ANGPTL2, ZNF572, A2ML1, JMY, MYO1C, PCDH1, GGTLC1, NPAS2, RTTN, ANKRD11, ZBTB20, TBC1D16, EHD2, PRKN, LYAR, RYBP, TMEM51, SPTLC1, B3GAT1, LDLRAP1, RIT1, TIA1, SCT, ADAMTSL5, ARPP21, DUSP19, LRRC28, DDO, DDX59, KCNAB2, MED8, ADIRF, FRAS1, ZNF407, ATXN7, PREX1, DCHS2, SRRM4, KIAA0513, RAB4A, RAB40B, TNRC6B, HVCN1, PZP, ARHGEF28, CCDC3, CHN2, KDELR3, DSC3, HDAC4, KIF12, SDSL, CCBE1, PIK3C2B, SEMA6C, AP1M1, DEFB134, CLRN1, SLFN13, ALPK3, RUMY4, SLIT1, BMPR1B, PDCL, GYPE, RPS6KA2, RIPK4, MDN1, PTPRN, PACRG, DOCK3, IGSF11, HADHA, PMEPA1, MORF4L1, GTPBP1, GRIN2D, UNK, URI1, TRPM5, FBXO27, TAL2, LHPP, SSBP3, CACNA1I, CDK5RAP2, TMEM63C, CHRDL2, PRMT5, VOPP1, DST, NOVA2, PNPLA7, HECTD2, NPSR1, SEMA4C, PSME4, IGHMBP2, ALDH3A1, EBF3, CDH22, GK5, LPAR5, GAL3ST2, EFHD1, TMEM254, MGMT, RABGEF1, ADAMTS14, NFIA, DBNDD1, SYT4, SORCS2, ADPRHL1, TSSK3, SHBG, WWOX, ARPC1B, ERC1, GGACT, MAFF, HIVEP1, ZNF860, MC2R, DNAJC11, PROX1, EGFLAM, ARID1B, SLC35G5, SHPRH, MKRN2, SUSD1, MS4A15, MERTK, GPR55, PRKACG, PLXNA4, LDLRAD3, TRIP13, THBS2, GASK1A, KLHDC1, FAM161A, SLC4A4, RAB28, POU4F2, SRC, FSHR, ZNF680, NPLOC4, CHP2, SSR3, REV1, BLM, DACH1, EPB41L5, LUZP1, TEX29, TMTC1, PPFIA1, RRAGC, KRTAP5-11, PIP4P2, NLRP2, SLC52A1, PAWR, PFKFB3, OSTF1, AFAP1, FGF9, CCL20, MCM3, RBFOX1, PRR14L, STK36, SRRM3, STAT5A, RNF214, CUL7, NDUFA10, DGLUCY, LRCH3, KCNU1, PEMT, ZDHHC14, CYP2W1, LPIN1, APOBEC3A, CXCR4, POLR3E, MACROD2, GNAL, INPP5D, CALM2, GRAMD1B, ATXN2, RAB11FIP3, NFAM1, GMPS, PTCD3, CDR2, IRX1, ABHD5, KDM4C, CPEB4, SPACA7, FOS, SUOX, FZD2, MAPRE2, ZNF395, LHFPL7, ING2, USB1, NUP93, GPS2, ABHD17A, FGF14, LYZL2, TMEM161B, RREB1, ELAVL1, TMEM229A, USP7, FRRS1, ZKSCAN1, SLC24A3, CFAP263, PAOX, ITPRID2, TBX5, ZMYM1, NCMAP, GLE1, SPRED2, NBPF1, CPLX1, RPS29, ACSF3, SETD3, SRRD, MISP, AHNAK, ZBTB7A, GAD2, ALDH16A1, PINX1, CA8, TSPAN9, RORA, VSNL1, BICDL1, INTS1, TRIB1, PRMT8, CAPN10, TTLL1, FARS2, DSCAML1, DNAAF5, UBASH3B, BAZ1B, FZD7, PRKRA, SHANK2, COA8, CYTL1, GATA4, URGCP, HOXA1, SFSWAP, BRF1, SATB1, OTOP1, NFKBIA, DNAH9, THNSL2, NPIPB3, STK38L, COLEC12, BAHCC1, PCMT1, OLFML1, RFK, KCNJ6, CDH3, CTNNBL1, CALN1, NPHP4, RPTOR, TIMM21, WNT7A, BARX2, C1QTNF6, ENPP7, BPTF, GHSR, MECOM, ZNF251, STEAP2, TMEM158, SEZ6L, CISD1, CHST12, MRPL1, MTHFD1L, BMP8A, C9orf78, SMYD2, DSCAM, KCMF1, TFEB, H3-5, ELAC2, PPP2R2C, BRSK2, FBXO31, CTNNA1, WNK1, UNCX, NKX2-6, ZNF514, ZNF273, RPN1, TENT4A, CHRNE, AK8, CCDC63, HOXB9, LRRC4B, LRRFIP1, CFAP300, ZBTB43, GMNN, EPB41L2, CACNA1B, NPTX2, SLC35F3, EMID1, NOCT, FNDC3B, SOWAHB, MCF2L2, LZTS1, SIN3A, AXIN2, JADE2, RHOBTB2, RAP1GAP, NDST1, MFHAS1, FAN1, SMOC1, MYMK, PGF, TUBGCP3, COL27A1, CELF4, TSC22D2, CSGALNACT2, SLC22A3, COX6B2, STARD13, PPP2R2D, ARL11, SAMD8, ALK, NDUFB6, MDGA1, FHIP1A, NAV1, ROPN1, EDN1, CAB39, TMEM121, SLC35G2, RPH3AL, DPYSL5, FUT8, ARRB1, METTL25, TFF3, GATA5, GNPDA1, DCUN1D4, RANBP2, POLR2C, BAG3, CTDSP2, LHX3, LCLAT1, TUSC3, MAFK, WNT4, EMC8, RGS3, POGZ, SLC46A3, OR10H5, PDPN, USP43, BUB3, RASA3, BCR, TIGD1, EEF2KMT, QTRT2, MED15, SOAT1, MSL2, POM121, CRYGD, ARHGEF25, ZFPM2, WDR35, ZBTB39, SPOCK2, TRIM38, DUT, MRPL15, TCHH, BCAT2, NECTIN1, ALKAL2, BMP1, NTM, UCHL3, RPL38, FAT1, HCRT, REG3G, KCNQ2, GZMM, IP6K3, DLG4, FIZ1, EIF1, CDK2AP1, SHISA2, VSTM5, IVD, PRUNE2, VWA5A, MZT2B, ICE1, HS3ST3B1, MKRN3, RABL6, POFUT3, USP24, RBMS1, CBX6, CCDC8, IGF2BP2, CTIF, MSLN, ZBTB8A, ARSA, FOXK1, PDHB, ABR, SHLD1, ASB3, SMAD1, MB21D2, IFNGR2, ELFN2, SPTSSB, PDXK, EGLN3, KIF9, PRH1, GLIPR2, GOLGA6L6, ZNF658, OLFML2B, SLC22A11, DNAH3, NSG1, GOLGA7, RBFOX3, CLDN23, MRPS33, DAPK1, MEPE, RXRA, ECE2, HOXB6, SHH, RGS22, IGSF6, DUSP14, ATP6V0E2, AHDC1, CPLX3, AHRR, OLFM1, CLRN3, STON2, PTPRG, RPS15A, VSTM2L, ZNF148, TIPIN, NEURL4, COL5A3, TACR2, SLC8A1, GJA4, ADAMTS7, MYT1, UBE2J1, ACBD3, ALPP, OSBPL2, MXRA7, SLC38A4, LHFPL6, MAP3K7, ST6GALNAC1, TNXB, PRDM16, LIF, CIBAR2, PLEKHB1, PRDM15, EIF4EBP2, PLEC, ZNF668, CACNA2D3, HMGB1, CBX4, BRD9, GATAD2B, ZNF500, NFATC2, VRK1, KLHL40, CENPC, ZC3H15, CHLSN, PPIL4, EDARADD, SPIDR, TSPEAR, LRRN1, RGS12, MGAT3, PRKACA, RALBP1, TONSL, KIF26A, COQ5, MAP2K6, KLF6, ANXA4, AKAP9, ALOXE3, KIAA1217, SCNN1B, ADAMTS17, BANP, MEOX2, MAGI2, ATP13A3, SH3GLB2, PRKCA, SLC2A5, LYSMD2, C16orf54, ARRDC4, DYNLRB2, RGMA, TCERG1L, LSM5, GRK5, UNC5D, NMBR, ZNF665, USH2A, TCP10L, GALNT13, NUDT7, EIF3B, MSRB3, SOBP, ATG7, HRH2, ZNF85, CDH24, EIF4B, MKKS, KLHL26, LAMA1, RAB19, TBXAS1, KHK, IER3IP1, KSR2, ZMAT3, SERP2, RBFOX2, ZNF33A, CPXM1, TMEM182, OPCML, CITED2, ZCCHC7, TNFRSF8, STK32A, LRRK1, TRAPPC9, SH3PXD2A, TMEM132D, PACSIN1, OR7G1, AGPAT3, CCDC175, SLC4A3, TSPOAP1, ZNF536, PDLIM1, CERKL, F2R, SLC20A2, CDH4, TARBP1, TOX2, PCDH18, ZNF287, UFC1, IRF2, GFI1B, ZNF831, PPP1R21, SPTLC2, ZNF354C, MAP6D1, APBA1, MAG, CPT1A, IMPA2, SIGLEC16, LSM11, MYO10, ZNF426, ACE, DLGAP2, PARVB, KLC1, DHRS7B, CELF5, UBR2, ZNF184, MCU, GRAMD2A, CHAF1A, INPP5F, SLC2A3, BAZ2A, MYL10, CCDC62, ACOT7, BMP2, ANO1, FZD6, MRPS21, AKAP13, FOXI2, CYGB, AMBP, TPRA1, CMYA5, ESRRB, ZFP42, FAF2, PPP1R26, ZNF282, ANKRD35, RYR1, SPOCK3, ENC1, APCDD1, NUP50, AGAP1, AEBP1, LMNA, PRMT6, PTPA, ZDHHC11, HOXC8, SH2D4B, PHOX2A, RNF157, TTC39A, SPTBN4, NUB1, TNKS2, CROCC, NMT2, MCTP2, ADAMTS2, TSPAN17, NCOR2, CA4, SPSB1, SPHKAP, C1QTNF9B, DRAXIN, MTHFSD, ALKAL1, FOXL1, TCF3, ZFYVE16, NECTIN2, RPL7L1, CCL5, NTAN1, WAPL, THUMPD2, NEURL1, HMGN4, DMWD, PTBP2, TMEM62, SRSF6, EVI5, METTL15, FKBP6, ABCF3, TMEM87B, KLRG1, CRIM1, TBC1D1, SGK1, DUSP4, OGDHL, MED13L, TFAP2A, PRSS55, CELSR1, ITGAE, PLCB1, ENTPD2, BMPR2, LIN54, FGFR3, TRIM72, MTSS1, DEFB136, MSH5, CALCR, TGM3, C1orf159, STAT1, WNT7B, LIAT1, CNPY1, NAA40, SLC7A1, CBFA2T3, LRP5, HILPDA, JARID2, ZNF169, METTL16, MAN1A1, EFCC1, STYX, GAL3ST1, ABCC8, CEMIP2, NFKBIE, SHMT2, ABTB3, GPR68, GPM6A, CCDC9, RSL24D1, CHMP1A, C1QL3, ST8SIA6, CHST9, RAB3C, KL, ROR2, MRPL14, PCSK9, ZNF23, NKX2-3, LMBR1L, AFAP1L1, UGT2A3, CACTIN, NR5A1, ASAH1, POTEC, STAB2, MBD5, IFNLR1, CCNT1, CMTM3, AUTS2, SLC35E1, CDX1, MCCC1, PAX5, KCNG2, TBX3, TIGD3, CELF1, ZNF385B, PTPN14, BCL2L1, WNT5A, EGF, SLC46A1, HRH1, BCAS1, DNAJC30, RTN3, RAD54B, SCAND3, RAB8B, DCAF5, PDE9A, IQCF1, TBC1D22A, SRCIN1, KCNMA1, DPF3, ARHGEF12, COPB2, TTC28, LRRC55, ERICH6B, FLNB, OXER1, EGFR, ZBTB18, CEACAM21, CMTR1, JOSD1, RBM19, TLE4, GPX5, ABCC4, SDR39U1, AQP6, KLRG2, CLMN, BTF3, NRBF2, TNRC6C, HADHB, POU3F3, RNF19B, TLR4, EMILIN2, MAP3K1, AKT3, LRPPRC, IZUMO1, DNAJB6, LIPE, MCF2L, RAET1E, FGFR1, ZNF469, ZSWIM4, DAXX, HYOU1, PROKR2, DRD1, GPC1, A1BG, ELAVL3, IFT20, AFF1, ARAP2, DYNC2I2, IL36R, CCNG2, SHC3, NHERF1, SLC16A1, DAP, TMEM131L, COBL, INAFM1, HEG1, PCF11, SULF2, DNAH5, DKK3, SPON2, TULP2, GPR157, GSX1, RRM2, NLGN1, MAPK4, PALLD, ID4, SCAPER, GCHFR, GPBP1L1, SFRP2, PRSS16, ZYG11B, GNS, BEND3, GSE1, POU3F1, TGFBR2, NKAIN1, RUFY1, FAM178B, ISOC2, GBF1, PPP6R1, SMARCA4, PHF21A, ACTN4, ATF6B, APBA2, ALLC, MAB21L2, TOM1L2, PROZ, LANCL2, ST8SIA1, ZBTB5, NBPF11, MSH6, GJB6, MYEOV, MYOM2, GATA3, LRRC8A, PCSK6, GULP1, RANBP3, KCNIP1, ATP1B2, POFUT2, PPAT, SCUBE1, LDLRAD4, NR2F2, EPHX1, COL5A1, ZCCHC10, DENND2A, GALNT7, CFAP45, GAS1, PHGDH, ZNF8, ASIC2, SLC7A5, USP48, HMX1, LHX5, COASY, SPATA31H1, FGF18, TMEM163, ITFG1, TRIM67, FBXO36, SNX31, MSX2, AEBP2, CAMTA1, PTPRS, OR11H12, C1orf52, NFKB1, DNMBP, MRPL9, PRDM14, UNC5B, TMEM132B, COL18A1, GNG4, DBX2, GFI1, VWF, FAM20C, KLF7, TMPRSS13, SALL3, ZNF770, FAM53B, RAVER1, ADAMTSL2, MELK, CMIP, GPR45, CYB5B, C17orf100, ZNF385D, USP1, PTTG1IP, KIF17, CAST, FARP1, CMBL, CANT1, HIVEP3, MFSD2B, NAA30, LSM14A, SIRAL2, PCBD1, NOP56, CFAP44, RNF170, IRX3, TMEM18, WRAP53, MOB1A, PLCL2, TCF25, ITGB4, SMURF1, CYP27A1, SLC20A1, NACC2, PGAP4, QKI, RPL10L, PCNX1, TRIM5, ASH1L, USP18, CACNA1C, FERD3L, TK1, ITCH, CXXC5, TMCC1, TP53BP1, HELZ, GALNT9, MSI2, ARFGEF2, FOXA3, CTDP1, NFIX, C10orf88, OR2V2, NRP2, SNPH, NUDT14, MEGF6, COL6A3, PTPRU, FDX1, TOMM20, NR2F1, HTRA2, SV2C, LGALS2, LY86, SNX13, GGT5, GFOD2, RNF8, LMTK3, TMCC3, RGR, AMER3, BRWD1, ALKBH6, MYLIP, SACK1A, CPLX2, SKI, ITGAL, STK10, SC5D, TTPA, NAV2, PGRMC2, CNTN2, PKN1, EGFL7, TAFA5, COX6A1, PAX1, SKA1, CNTNAP2, NXN, PLLP, ATP5MF, PIBF1, MICALL2, DMC1, TRH, F11R, CNOT6L, CR1L, MATN2, SIK1, MUC5B, PALM2AKAP2, ARHGEF4, DIRAS2, LMX1B, THOC1, SUSD2, PIK3CG, KIF21B, FAM169A, SORT1, RAC2, PLA2G2D, CD82, SH3BP4, MBOAT1, CASZ1, ZNF503, RHEB, MTA1, MADD, ASCC1, TRMO, SLC25A10, UST, TRIM16, CCDC136, SOX1, TBC1D2, PF4, GRB2, HABP2, DLC1, CHST3, GRM8, HSBP1, PPIL1, DCTN6, TRPC4, PRKCQ, HS3ST6, SCLY, ISLR, IRX4, SEMA3C, APOA5, TMEM67, PLXDC2, PRICKLE1, SPATC1L, RAB21, CHRNA4, UBIAD1, MUC6, GCOM1, KLF2, SPRY2, KCNH6, POU2F1, SLC39A11, LRRC8C, ZC3H18, JAG1, PHACTR2, CNR2, MAPRE3, TRIM27, C11orf86, CDK13, ESPN, NEXN, SLC29A1, SUMF1, ATRN, CSMD1, PARP1, MORN4, TTC21B, SPATA33, CCDC183, FAM180A, DLGAP4, SMOC2, HNRNPUL2, CYP2S1, ENTPD6, NXPH2, RGS9, MGAT4A, SCIN, SNX16, MRPS25, SALL2, DCLK2, AHI1, HEMK1, STAC, SYT7, EMP2, FZD4, ELOVL6, FHL2, TRIM43, USP46, MEF2D, FOXF1, FAM50B, NR1D2, CARD11, VPS53, MAP2K2, APBB2, OGFOD3, SPDYA, KRT27, DPP6, TINCR, MAGI3, NYAP2, NT5DC3, CFAP46, PTGES, SAAL1, SMAD6, TOP1, TMEM179, NAPA, CRMP1, PTGDR2, EIF3J, CCZ1B, SORCS1, ETS1, ZDHHC4, CCDC32, SMARCAD1, SYNE2, FIGN, RHPN2, ART4, SNX29, TBCD, UPF2, ANKRD55, PKP4, ZNF341, ARHGAP1, FOXC1, COMMD3, SVOP, OSTM1, REEP2, COL24A1, B3GNT9, XKR5, EPC1, FOXN3, ASTN2, BCL6, CD276, SPATS2, KCNG1, HAND1, ACTL7B, PPARD, C2CD4C, MOSPD3, CD70, APBB1IP, SKIDA1, PTGFRN, IL22RA1, ZNRF4, DRGX, TAB1, CLIP2, HAS2, ARL4C, SLC15A1, ARHGAP27, CRISPLD2, ZNF608, RNF217, LIMD1, BACH2, COQ10B, SORCS3, CABLES1, XRCC2, RNF7, ARHGAP23, H1-1, PDE10A, PSTPIP2, TRIM36, STARD7, ADIPOQ, SERPINB6, DNAJC6, RFX3, MTMR3, KHDC4, MCC, PDCD1LG2, PER2, UNC13D, CDC45, GATA6, TTLL12, SLC26A2, FOLH1, NEFL, WDR89, SETBP1, CEBPB, PEPD, GRIP2, SLC60A2, THBS3, CPLANE2, RCN1, NLRP9, PCDH17, NOL4L, GTF2H5, GNAS, SLU7, RAI1, PODNL1, KLF4, SLC1A3, SPATA2, CHFR, DUSP5, GABBR2, SPINT2, TENM4, PPP2R1B, INTS10, CRAMP1, TRAF3IP2, IGF1R, GEMIN5, ADAM32, SORBS2, EMC4, UNC5A, PCED1B, RBX1, CDC25B, CTNND2, NOTCH4, PIK3R1, TMEM234, SLC2A9, CLPTM1L, IGFL1, FAM89A, DAB1, SLC29A2, ASH2L, PAH, TEKT4, SYCE1L, TMEM130, SACK1B, GFRA2, CEP162, MYT1L, MAD2L1, SETD1B, CYTH1, DOK7, CTBP1, CRLF3, NEB, IGDCC3, SH2D4A, PPM1H, KATNBL1, SYT13, ECHDC1, CNN3, RAP1A, DENND3, RIMBP2, ACO1, ANAPC2, FXYD4, NCKAP5, DLGAP1, CYP46A1, SLC39A13, ST18, DACT2, SPRY1, MKI67, FRMD1, CD8A, PDE3B, DCDC2, FOSL2, HHIPL1, GRB10, SPPL2B, BMP8B, CADM1, CDYL, ASL, CAMK1D, FOXD2, PIGX, TBX10, SASH1, NCCRP1, POGLUT3, INPP5A, ASB1, TMEM106C, WDR5, DAW1, C16orf82, NDUFAF1, NRIP3, CCRL2, SLC26A8, GDF6, BCAS3, VAV2, QSER1, CHRM3, RNASEH1, GET1, CBX7, WASF3, FOXP4, CCNA2, TAS2R1, BLK, CHMP4B, BRD3, PSAT1, GFPT1, ID2, PRKG1, OR4F29, MRGPRE, SLC1A7, CBS, CCDC171, LMBR1, USP45, KLHDC4, CAPN9, KCNH3, VPS37C, SLC47A1, METTL9, HOXD10, CDX2, TFAP2C, SPEG, APOL6, RASEF, ACER2, ABCC12, PAK6, RETREG1, FAM53A, CLDN10, MLN, NDE1, RIC3, FOXP1, TBC1D2B, HTT, UBE3C, HOMER2, GABARAPL1, BCL11B, BST1, ZBP1, SLC15A4, CNIH1, ZNF146, TIGD4, CSPP1, SPATA31A6, RAB3GAP1, ITGA2B, ATP6V1H, ARHGAP22, KIF26B, ADARB2, HAUS1, ATP11A, CFAP161, BFSP1, CARS2, TFAP4, MMP17, FASTK, SIPA1L3, IGSF22, DYSF, VEPH1, IKBKB, CARHSP1, CNTNAP5, HTR5A, DDX47, LRP11, RGS6, SLC9A3, C6orf15, ZC3H12A, TP73, ZFP36L2, H1-7, EIF3M, IQSEC3, ACBD7, CDH23, EVX1, PRR5, RNF144A, ZSWIM5, CHD2, MYL12B, CAGE1, FFAR2, PCM1, ADGRG1, DISP3, RAD51B, TPRG1L, COLEC11, PARM1, CEP112, SLC6A6, IRF2BP2, LOXL2, CACNG4, PDIK1L, ZBTB8B, OXR1, MAP3K8, ZNF32, DESI2, TTC13, TMEM245, PRMT2, TMEM72, CDK6, RCOR1, COL13A1, IQSEC1, NSD1, LAG3, ELMOD2, MN1, CASTOR1, HLCS, SLC35F1, RBM47, TMEM98, CTCFL, NFIC, BCAT1, CLEC16A, KIFBP, AJAP1, VMA22, DNAJB12, IL23R, JDP2, INHBB, CACNA1A, AGL, ANXA5, KIRREL1, LYPLA2, UBAC2, SALL1, GINS2, COPG1, BLOC1S4, DALRD3, INTS8, ZNF585A, FAM47E, CLEC3A, AOPEP, COL12A1, PTPRN2, EVX2, NGFR, PRRT4, POC5, BEGAIN, MSRA, FBXL18, TSPAN5, ERLIN1, UGCG
Column: 13148_2021_1110_MOESM3_ESM.xlsx-overlap_CpGs_btw_cfDAN_DMR_tiss-Unnamed_10
Caption: controls (Additional file 1: Table S4, S5) and identified 45,462 DMRs. A total of **3**  Additional file 3. Table S6. Overlapped DMRs between cfDNA and tissue

Paper: PMC8186232
